Paper: PMC6617142
Gene lists read by software from the paper's tables and supplementary files (Rummagene). Names were converted to human gene symbols, whatever the organism studied; row order is not kept.

Column: ijerph-16-02194.nxml--Intersection
Caption: green time ratio of each traffic signal system were collected, as is shown in **Table 1**  Parameters of each traffic signal systems at the intersectionsC1C2C3C4C5C6C7C8C9
Genes (7): C2, C3, C4A, C5, C6, C7, C9
